Paper: PMC12833420
Gene lists read by software from the paper's tables and supplementary files (Rummagene). Names were converted to human gene symbols, whatever the organism studied; row order is not kept.

Column: fimmu-16-1707821.nxml-Table_1-Gene_name
Genes (29): TMPRSS11A ITGB4 TNS1 TRIOBP KNCN EXOC4 PLEKHA6 TCIRG1 KCNJ12 SCN4A ARHGEF11 KDM6B DNAH2 MAP3K5 BATF2 ARHGAP32 CHORDC1 ATG2A KRT6B PSPH FLACC1 SPINK2 MEGF6 USP10 AQP7 C8B AMZ1 UNC80 ABCA3
